Gene lists read by software from the paper's tables and supplementary files (Rummagene). Names were converted to human gene symbols, whatever the organism studied; row order is not kept.

Genes (213): TRIM27, LZTR1, GRSF1, SPIRE1, RRP9, OGFRL1, SOX4, TSC22D1, ABHD14B, KPNA1, STAT6, GLUD1, ACAA1, SDCBP, WNK1, RBBP9, ATF5, PDAP1, CNIH1, CDC37L1, UFD1, TRIM41, CAPN7, PGPEP1, USP20, SDHC, TOMM70, POLR2J, RAB12, PPARD, GCNT1, MTHFD1, RIOX2, ACAA2, FTSJ3, COMMD8, PPIB, C2, SNX16, STRN3, RAD23B, HIBADH, TPRKB, SCP2, MGST1, NSDHL, UBE2Q1, ECH1, DUSP18, NUDT4, PEX11B, NSUN2, ALDH3A2, FDXR, DGAT2, ATP6V0A2, HSP90AA1, UBL3, LYPLA1, FKBP5, ATF7IP, EIF3D, MBD3, HMGCS1, HPRT1, CDK13, GABPB1, DDR2, MRPL50, ALG9, LRRC59, ALDH2, FNDC3B, AHSG, GCDH, CYB5A, APOC2, GSTA4, ARAF, DYNLRB1, RAB14, MGST2, POU6F1, HGFAC, CALR, INCENP, TUBA4A, SNX12, FERMT2, TMEM50A, RBP1, GNA12, CSNK2A2, ATG3, ZDHHC3, ASAP2, EIF3F, BCL6, SERINC3, SLC25A12, PDE4DIP, TIMM17A, SDF4, FGD3, GPLD1, VARS2, HMGN5, SDC4, PLXNB2, PON2, TUBA4B, NPRL2, ZNF148, IL24, ANP32A, MCL1, DAP, H2BC9, FKBP2, LITAF, PVR, MVP, GRN, DNMT1, ELOVL5, PGRMC1, HSD17B10, STX4, CTNNB1, EPRS1, NEU1, AGL, DNAJA2, IDH1, CLU, ADSS2, CDK6, ARPP19, FLNB, ACSL5, THRA, HNRNPH1, SGTA, L3MBTL3, PELI1, ACADL, PI4KB, SLC4A2, HSP90AB1, C3, UBA5, NIT1, EPC2, BACE1, GADD45A, TEX10, PLIN2, YWHAG, C9, LANCL2, PSME3, FOXP1, SEC13, ABHD2, TRAPPC10, DRAM2, RNF14, KCTD1, BRD1, TMBIM6, GNAO1, SLC6A8, CYP20A1, TTC13, GSTA2, CREM, IGF2R, CITED2, APIP, CD164, ACSL1, KEAP1, UBE2K, FBLN2, PRLR, HRG, UMPS, RIDA, CMPK1, CAB39L, CHPT1, KDM6B, SDAD1, SELENOP, PRKAR2B, GABARAP, KLC1, GTF3C5, VDAC2, SPRED1, STARD10, STAG2, CD2BP2, ATP6V1B2, NUPR1, GRK6, MLF2, MCFD2, TXN, RAP1B, HTRA2, EIF3H, SRSF3
Column: pone.0068693.s008.doc-0-SYMBOL
Caption: Transcripts only detected in MLP29 and RH after comparison with other published EVs transcriptomes. (DOC)  Click here for additional data file

Paper: PMC3708910
